Gene lists read by software from the paper's tables and supplementary files (Rummagene). Names were converted to human gene symbols, whatever the organism studied; row order is not kept.

Genes (221): ABCC1 ABCD3 ABCG2 ACSL1 ACSL3 ACYP2 ADAMTSL2 ADAMTSL3 ADARB1 ADGRV1 AFF3 AGAP1 ANKRD55 ANO2 ANO3 AOAH ARHGAP20 ARHGAP28 ARHGEF10 ARHGEF28 ARID1B ASIC2 ASTN2 ATG10 AVPI1 BCL2L11 BDH1 BET1L BRD4 C8orf34 C9orf72 CACNB1 CACNB2 CALCOCO2 CAMTA1 CARMIL1 CATSPERE CBL CCSER1 CDH13 CDH18 CDH4 CDK13 CDNF CEP85L CHD8 CLMP CLSTN2 CLSTN3 CNTN4 COPE CPED1 CPLX2 CPQ CS CSNK1E CTIF CUX2 CYP4F11 DAB1 DAGLB DAPK1 DCLK1 DCUN1D2 DEPTOR DGCR2 DGKH DLG2 DLGAP2 DNAH9 DPP6 DPYD DSCAML1 EIF4A3 EPHA4 EPHX2 ESRRG FADS1 FADS2 FAM149A FAM174B FAM78B FARP1 FBXO42 FGF12 FGF14 FOXN3 FOXP2 FRMD4A FZD6 GABRA6 GALNT9 GAREM1 GIT2 GLP2R GLS GOLGA8A GPC6 GRIK2 HAUS6 HERC1 HK1 HMOX1 HOMEZ HPCAL1 HPS5 HS3ST4 HSPA12A HTR3B ICA1 IGF1 IGF2R IGSF21 IK IPO11 JAKMIP2 KCNH7 KCNIP4 KCNQ3 KDM1B KIAA1958 KIRREL3 KLF13 LRGUK LSAMP MCF2L MDGA1 MON1B MORN1 MTERF3 MTHFD2 MYT1L NAALADL2 NAB1 NAV1 NCOR2 NDUFA2 NELL1 NGB NOS1 NRXN1 NT5DC3 NTM NTN1 NWD1 OCA2 PACS1 PARD3 PARP4 PCCA PCCB PCMTD2 PDE4D PDIA5 PDS5A PHLDB2 PHLPP1 PLCL1 PLCXD2 PLPPR1 PLXNA4 PRKCQ PRMT2 PTPRN2 PTPRT PYGL RALGAPA2 RBFOX1 REEP1 RFC1 RFLNA RIMS2 RIPOR3 RNF150 RNF24 RSU1 RTN4IP1 RYBP SCLY SCOC SELENON SGCD SHANK1 SLC22A10 SLC7A10 SLIT3 SNTG2 SORCS2 SP100 SPATA6 SPEF2 SPHKAP ST7 STK10 STK32B STON1 SYCE1L TACR1 TCF25 TCF4 TCHP TMEM132D TMEM63C TOLLIP TOP6BL TPMT TRERF1 TRPC4AP TRPC6 TTC28 UVRAG VPS16 VPS35L WBP2NL WWP1 XKR6 XYLT1 ZFAT ZNF106 ZNF37A ZNF709
Column: 41380_2022_1857_MOESM2_ESM.xlsx-Suppl_Table_10-Unnamed_1
Caption: location containing tandem repeats with one or more different motifs overlapping by at least **1**  Supplementary Tables

Paper: PMC9812781
